Paper: PMC8802130
Source: Rummagene, which extracts columns of genes from supplementary tables. Genes are given as human symbols even where the study used another organism, and not in the table's order.

Column: mmc1.docx-0-Gene
Caption: Supplementary data 1
Genes (84): PINX1, GSC, NOL3, APAF1, COX5A, TERF1, PPP1R15A, SNAI1, CFLAR, BCL2L11, E2F4, BMI1, ACLY, ACSL4, CASP9, CDH2, WEE1, SNAI3, PGF, HMOX1, XIAP, TNKS, TNKS2, MKI67, SNAI2, CCND3, DDB2, OCLN, VEGFC, IGFBP7, LDHA, CPT2, KDR, MAPK14, EPO, GPD2, TEK, ETS2, POLB, FGF2, ANGPT2, TINF2, ERCC3, ARNT, TEP1, MAP2K3, SKP2, CCND2, DSP, SLC2A1, FASLG, CASP2, KRT14, TERF2IP, AURKA, SOD1, IGFBP5, IGFBP3, G6PD, CCL2, FOXC2, UQCRFS1, LIG4, BIRC3, ADM, LPL, CDC20, MAP2K1, ERCC5, STMN1, SOX10, CA9, ATP5F1A, CASP7, TBX2, PFKL, SERPINB2, FLT1, MCM2, GADD45G, DDIT3, SERPINF1, DKC1, ANGPT1
